Paper: PMC9171240
Gene lists read by software from the paper's tables and supplementary files (Rummagene). Names were converted to human gene symbols, whatever the organism studied; row order is not kept.

Column: fonc-12-852765.nxml--Target_gene
Caption: analyzed by Shotgun mass spectrometry for the identification of a large number of proteins (**Table 6**)  MS analysis of SMPDL3A-associated proteinsSPTBN1PRMT5P4HBMYH9HSPA5HSP90AB1HNRNPA1FLNAFGGERHEIF4BCASP14BCLAF1
Genes (32): AHNAK ANP32E BZW1 CALCOCO2 CCSER2 CNOT8 CTNNAL1 EDA2R EXOSC1 FAM217B FYRD1 GAPDH HOMER1 MKNK2 MRPL19 MTMR11 NCBP2 NECTIN4 PLSCR4 PNMA1 SEL1L3 SINHCAF SMPDL3A SPTY2D1 SREK1IP1 SRSF8 SWAP70 TMEM154 TP53RK URM1 ZNF468 ZNF532

Column: fonc-12-852765.nxml--Gene_Name
Genes (13): BCLAF1 CASP14 EIF4B ERH FGG FLNA HNRNPA1 HSP90AB1 HSPA5 MYH9 P4HB PRMT5 SPTBN1
